Paper: PMC9886283 (part 78 of 238)
Gene lists read by software from the paper's tables and supplementary files (Rummagene). Names were converted to human gene symbols, whatever the organism studied; row order is not kept.

Column: Table1.XLSX-target_module_dn_symbol-Unnamed_19
Caption: Click here for additional data file
Genes (2112): A2M AAGAB AAMP AAR2 AARS1 ABCD1 ABCD2 ABCE1 ABCF1 ABCF3 ABHD10 ABHD17A ABHD18 ACACA ACAN ACAT2 ACKR3 ACLY ACOT9 ACP5 ACSF2 ACTB ACTMAP ACTN1 ACTN3 ACTR1A ACTR3 ACTR6 ACVR1 ACVR1B ACVRL1 ADAM11 ADAM28 ADAMTS1 ADAMTS9 ADAP2 ADARB2 ADCY8 ADD1 ADGRB2 ADGRG1 ADGRL2 ADH5 ADI1 ADISSP ADM ADO ADRA2C ADRB1 ADTRP AFG3L2 AGBL2 AGER AGPAT4 AGPS AHNAK2 AIDA AIMP2 AIRIM AK1 AK2 AK5 AKAP5 AKAP7 AKIP1 AKR1B1 AKR7A2 AKR7A3 AKT1 AKT3 ALAD ALAS1 ALDH18A1 ALDH1A1 ALDH1B1 ALDH6A1 ALDH8A1 ALDOA ALOX12 ALOX5AP ALPK1 AMIGO2 AMOTL2 AMZ2 ANG ANGPT2 ANGPTL2 ANGPTL4 ANKHD1 ANKLE2 ANKRD46 ANO3 ANP32A ANP32B ANXA11 ANXA2 ANXA5 ANXA6 ANXA7 AP1G2 AP4E1 AP4M1 AP4S1 AP5Z1 APBA3 APEX1 APEX2 API5 APIP APOL3 APPBP2 APRT ARAP1 ARB2A AREL1 ARF1 ARFGAP1 ARFIP2 ARHGAP1 ARHGAP33 ARHGAP44 ARHGAP45 ARHGEF10L ARHGEF11 ARHGEF17 ARHGEF2 ARHGEF4 ARHGEF6 ARID3A ARID3B ARL2BP ARL3 ARL4C ARMC9 ARMCX5 ARMH3 ARNT2 ARPC1B ARPC4 ARPC5 ARPP19 ARSB ASAP2 ASB8 ASCC2 ASCC3 ASF1B ASGR1 ASH2L ASIC3 ASL ASNSD1 ASS1 ASXL1 ATAD2B ATF1 ATF2 ATF4 ATF5 ATF6 ATIC ATMIN ATOX1 ATP11B ATP13A1 ATP13A3 ATP1B1 ATP1B3 ATP5F1A ATP5F1B ATP5IF1 ATP5MC2 ATP5MF ATP5MG ATP5PD ATP5PF ATP6AP1 ATP6V0E1 ATP6V1D ATP6V1E1 ATPAF2 AURKA AXL AZGP1 B3GALT2 B4GAT1 BAK1 BANP BAP1 BASP1 BAZ1A BBS9 BCCIP BCHE BCKDK BCL6 BCL7B BCL9 BDH2 BEAN1 BEND5 BEX4 BICC1 BID BIN3 BIRC5 BLCAP BLK BLMH BLTP3B BLVRA BLVRB BMERB1 BMI1 BMS1 BNC1 BNIP3 BNIP3L BOP1 BORA BORCS6 BRAP BRCA1 BRD1 BRD3 BRF1 BRIX1 BRPF1 BSDC1 BTBD1 BTG1 BTN3A2 BUB1 BUD31 BZW1 BZW2 C10orf95 C19orf53 C1QB C1QBP C1orf216 C2CD5 C3AR1 C6orf62 C9orf40 CA5B CA6 CAAP1 CACNA1C CACNA2D2 CACNB4 CACNG2 CACNG3 CAD CALB2 CALCOCO1 CALU CALY CAMK1D CAMK2N1 CAMKV CAMLG CAMSAP2 CAMTA2 CANT1 CAP2 CAPN15 CAPNS1 CAPRIN1 CAPZA2 CARD10 CASC3 CASK CASP3 CASP7 CASS4 CAST CAVIN2 CBFA2T3 CBFB CBL CBR1 CBR4 CBX6 CBX8 CCDC121 CCDC170 CCDC28A CCDC85B CCDC86 CCDC93 CCIN CCN1 CCN2 CCN5 CCNB1 CCNB2 CCND1 CCND3 CCNF CCNG2 CCNH CCR2 CCRL2 CCT3 CCT4 CCT5 CD151 CD160 CD2 CD22 CD247 CD248 CD52 CD74 CD81 CD86 CD8A CDC20 CDC23 CDC25A CDC25B CDC25C CDC34 CDC42 CDC6 CDCA4 CDCA8 CDH11 CDH15 CDIP1 CDK1 CDK4 CDK7 CDKAL1 CDKL3 CDKN1A CDKN2A CDKN3 CDON CDS1 CEBPB CEBPD CEMIP2 CENPA CENPF CEP295 CEP68 CEP72 CEP97 CFAP74 CFD CGGBP1 CHAC1 CHD9 CHEK2 CHERP CHI3L1 CHL1 CHML CHMP1B CHMP4A CHMP7 CHORDC1 CHP2 CHPT1 CHUK CIAO3 CIAPIN1 CIB1 CIITA CIRBP CIT CITED1 CITED2 CKAP2 CKAP5 CLCA2 CLCN6 CLDN4 CLDN5 CLDND1 CLEC16A CLEC1A CLIC3 CLIC4 CLIP3 CLK3 CLMN CLN8 CLSTN1 CLTC CLUH CLUL1 CMA1 CMC2 CNDP2 CNKSR1 CNN1 CNN2 CNOT7 CNP CNPY2 CNR1 CNR2 CNTN2 COA3 COASY COG2 COG4 COL15A1 COL4A1 COL7A1 COMMD4 COPB2 COPE COPG1 COPS3 COPZ1 COPZ2 COQ4 CORIN CORO1A COTL1 COX10 COX16 COX17 COX5A COX6B1 COX8A CPD CPLANE1 CPLX2 CPNE3 CRBN CREB3L2 CREB5 CREBZF CREG1 CRK CRLF1 CRLF3 CROCC CRTAP CRTC3 CRYZ CS CSE1L CSF2 CSK CSNK1E CSNK1G3 CSNK2A2 CSRP1 CSTA CSTB CTDNEP1 CTDSP2 CTF1 CTNNA1 CTNND1 CTPS1 CTR9 CTSA CTSD CUL7 CUL9 CUX2 CX3CL1 CXCL10 CYCS CYP11A1 CYP20A1 CYP27B1 CYP46A1 CYTH1 DAG1 DAGLA DAPP1 DARS2 DBF4 DBT DCAF10 DCAF15 DCHS1 DCLK2 DCLRE1A DCP1A DCTD DCTN5 DDHD2 DDIT3 DDO DDOST DDX39A DDX41 DDX42 DDX43 DDX46 DDX52 DEF6 DENND1B DENND2A DENND2B DENND3 DENND6B DENR DEPP1 DGAT1 DGCR2 DGKQ DGUOK DHDDS DHFR DHPS DHX15 DHX38 DHX58 DIPK1A DIPK2B DKC1 DKK2 DLD DLEC1 DLGAP5 DLK2 DMPK DNAAF2 DNAH17 DNAJA1 DNAJA3 DNAJB1 DNAJB2 DNAJC10 DNAJC12 DNAJC17 DNAJC22 DNAJC7 DNAJC8 DNAJC9 DNM1 DNM1L DNMBP DNMT1 DNMT3A DOCK3 DOCK9 DOP1A DOP1B DPH2 DPH5 DPM2 DPY19L4 DPYSL2 DPYSL3 DRAP1 DRC9 DSCC1 DSE DTL DTNB DUSP1 DUSP11 DUSP3 DUT DYNLRB1 DYNLT3 DYSF E4F1 EBNA1BP2 EBP ECD ECH1 EEF1A2 EEF1D EFCAB14 EFHD2 EFNB1 EGLN3 EHMT2 EIF2B3 EIF2D EIF2S2 EIF3B EIF4B EIF4EBP1 EIF4G2 EIF5 ELAVL2 ELAVL4 ELK1 ELK3 ELOVL4 ELOVL6 ELP1 ELP5 EMC7 EMC8 EMC9 EML3 EMP2 EMSY ENDOG ENO1 ENO2 ENOPH1 ENPP1 ENTPD1 ENTR1 ENTREP1 EOGT EPB41L2 EPB41L5 EPHA2 EPHA5 EPN3 EPRS1 ERAL1 ERBB2 ERBB4 ERG28 ERO1A ERP29 ESM1 ESRRG ETFB ETHE1 ETNK1 ETS1 EXOC7 EXOSC10 EXOSC9 EXT1 EZH1 EZH2 F3 FABP5 FAM117A FAM120A FAM131A FAM20B FAM234B FASTK FAXDC2 FBL FBRS FBXL14 FBXL18 FBXO41 FBXO7 FCGR2C FDFT1 FDPS FEN1 FEZ1 FFAR3 FGFR1 FGFR2 FHL2 FHOD3 FKBP11 FKBP1A FKBP3 FKBP4 FKBP9 FKRP FLNA FLOT2 FMNL1 FN1 FOSL1 FOXI1 FOXJ2 FOXJ3 FOXM1 FOXN1 FOXO1 FOXO3 FOXRED2 FPGS FPGT FPR2 FRAT1 FRS2 FRY FSCN1 FSTL1 FTL FUBP1 FUBP3 FUT1 FUT3 FXR2 FXYD5 FXYD7 FZD10 FZD7 G3BP1 G6PC3 GABPB1 GABRG3 GADD45G GAL3ST4 GALE GALK2 GAPDH GAPVD1 GAS2L1 GAS7 GATAD1 GATD3 GBP1 GBP2 GBX2 GCFC2 GCHFR GCKR GDAP1 GDAP2 GDE1 GEMIN6 GET1 GFOD1 GFOD2 GFPT1 GFRA2 GGH GGNBP2 GIT2 GJA1 GJA5 GJB1 GLOD4 GLRX GLRX3 GMDS GMIP GMPPA GNA11 GNA14 GNAI2 GNAS GNB1 GNB5 GNE GNG5 GNL3 GNL3L GNPDA1 GOLGA3 GOLGA7 GOLGA8A GPATCH2L GPI GPLD1 GPR107 GPR3 GPR37 GPRASP3 GPS1 GPX1 GPX2 GPX4 GRB14 GRB7 GRHL2 GRIA3 GRM1 GRN GRPEL1 GSAP GSDMB GSPT1 GSR GSS GTF2A2 GTF2E2 GTF2IRD1 GTPBP2 GTPBP8 GTSE1 GYPC GZMK H1-2 H2AC6 H2AJ H2AZ1 H2BC21 H2BC9 H3-3B H6PD HACD3 HADHA HAND2 HARS1 HAS1 HAT1 HAUS4 HAUS6 HBP1 HDAC2 HDAC5 HDAC6 HDDC2 HDGF HDGFL3 HDHD3 HES2 HEXA HEXB HGS HIC2 HIF3A HIRIP3 HIVEP1 HJURP HLA-C HLA-F HMG20B HMGCR HMGCS1 HMMR HNRNPA1 HNRNPDL HNRNPH3 HNRNPR HNRNPU HOXA11 HOXA2 HOXB2 HOXC13 HOXC4 HOXC5 HOXD9 HPCAL1 HPF1 HPRT1 HPSE HRH1 HS2ST1 HS3ST2 HSD11B2 HSF4 HSP90AA1 HSP90B1 HSPA4L HSPA8 HSPA9 HSPB1 HSPB3 HSPB7 HSPD1 HTATIP2 HUWE1 HYAL3 HYAL4 HYI IARS2 IBTK ICAM3 ICMT IDH3B IDI1 IER3 IFI16 IFIT2 IFITM3 IFNAR1 IFRD2 IFT38 IGF2BP3 IGF2R IKBKB IL10 IL18R1 IL1RAPL1 IL21R IL23A IL2RA IL6 ILK ILKAP IMMT IMP3 IMPDH2 INA ING4 INPP1 INPP5A INPP5E IP6K2 IPO13 IPO8 IQGAP1 ISOC1 ISOC2 IST1 ITGA3 ITGA9 ITGAE ITGAM ITGB1BP1 ITGB3BP ITGB5 ITM2B ITPKC IZUMO4 JADE1 JADE2 JAG1 JAK3 JCAD JMJD6 JPH2 JPT1 JUN JUP KALRN KAT2B KATNIP KBTBD4 KCNA1 KCNB1 KCND3 KCNK12 KCNMA1 KCTD20 KCTD9 KDELR2 KDM2A KDM3A KDM4B KEAP1 KERA KHDC4 KIF14 KIF15 KIF20A KIF21B KIF2C KIFBP KLF3 KLF7 KLF8 KLHL24 KLHL27 KLK12 KLK6 KNL1 KNOP1 KPNA1 KRABD4 KRT10 KRT31 KRT7 KRT8 KYAT3 KYNU L2HGDH L3MBTL1 LAMB1 LAMC1 LAMTOR2 LAPTM5 LARP4 LARP6 LARP7 LASP1 LAX1 LBR LCP1 LDB1 LDHB LEF1 LEPROT LGALS1 LGALS2 LGALS3BP LGI1 LGMN LILRA5 LIMD2 LIPA LMAN2 LMNA LMNB2 LMO4 LMTK2 LPGAT1 LRBA LRIF1 LRIG2 LRP10 LRPAP1 LRRC41 LSM3 LSM4 LSM5 LSM6 LTBP4 LTN1 LUZP2 LY6G6C LYPLA1 LYRM1 MACF1 MAD2L1 MAGED1 MAGED2 MAGI2 MAK16 MALT1 MAN1A1 MAN2B1 MANEA MANSC1 MAP1LC3B MAP2K2 MAP2K3 MAP3K10 MAP3K4 MAPK1IP1L MAPK7 MAPK9 MARCKSL1 MAT2B MBD4 MBNL1 MBNL3 MBOAT7 MBP MBTPS1 MCM10 MCM2 MCM3 MCM5 MCOLN1 MCPH1 MDH2 ME2 MEAK7 MECOM MED13 MED16 MED8 MEGF8 MEOX2 MEPCE MEST METRN METTL18 METTL2B METTL4 METTL9 MEX3C MFAP2 MFNG MGAT2 MGAT4C MGRN1 MICAL2 MICALL1 MICB MID2 MIER2 MIF MIIP MINDY3 MIS18A MKI67 MKLN1 MKNK2 MKS1 MLANA MLEC MLH1 MLLT3 MLPH MLST8 MLX MLXIP MMD MMP2 MMRN2 MMUT MOCS1 MPC1 MPC2 MPHOSPH9 MPI MPST MPV17 MPZL1 MRPL12 MRPL16 MRPL17 MRPL19 MRPL20 MRPL23 MRPL24 MRPL42 MRPL58 MRPS12 MRPS16 MRPS2 MRPS33 MRPS7 MRTFB MRTO4 MSANTD2 MSMO1 MSRB2 MST1 MT1X MT2A MTAP MTCH2 MTDH MTERF4 MTF2 MTFR1 MTG1 MTHFD2 MTHFS MTREX MTSS2 MUC5B MXD1 MYC MYCBP MYDGF MYF5 MYH14 N4BP2L1 N4BP2L2 N4BP3 NAA50 NAB1 NABP1 NACAD NAE1 NAP1L1 NAP1L4 NARF NASP NAT10 NBEAL2 NBPF10 NCBP2 NCDN NCKAP1 NCR3 NDC1 NDC80 NDUFA1 NDUFA3 NDUFA5 NDUFB11 NDUFS6 NEK1 NEK2 NEK3 NEK4 NELFB NENF NEO1 NET1 NETO2 NEU1 NFE2L2 NFKBIE NFS1 NGFR NHLH2 NIBAN1 NINJ2 NINL NIPSNAP1 NIPSNAP3B NIT1 NKG7 NKX3-1 NLE1 NLGN4X NLRP2 NMB NMD3 NME4 NMT1 NNMT NNT NOCT NOD2 NOLC1 NONO NOP56 NOSIP NOVA2 NPAS3 NPDC1 NPLOC4 NPM3 NPTX2 NPY NR2E1 NR2F6 NR4A3 NRDE2 NRIP1 NSDHL NT5DC2 NUCB2 NUCKS1 NUDCD3 NUDT13 NUP153 NUP188 NUP43 NUP62 NUP85 NUP88 NUP93 NUSAP1 NVL NXPH3 NXPH4 NXT1 NXT2 OARD1 OAZ2 OGDHL OIP5 OLFML2A OLR1 OMD OMG OPA3 OPCML OPTN ORAI3 ORC3 ORMDL2 OSBP2 OSBPL10 OXA1L OXTR P2RX7 P2RY14 PA2G4 PABPC4 PACC1 PACS2 PAF1 PAFAH1B1 PAICS PAK3 PAK4 PALM PALMD PAPPA PAPSS2 PARD6A PARP1 PARP2 PARVB PBK PCBD1 PCCA PCCB PCDH1 PCDH12 PCGF2 PCLAF PCLO PCMT1 PCNA PCNT PCSK1N PCSK5 PCYOX1 PCYOX1L PCYT1A PCYT1B PDCL PDE3A PDE6B PDE9A PDGFB PDHX PDK1 PDK3 PDS5A PDXK PDZD7 PECR PEG10 PEMT PERP PFKP PFN1 PGAM1 PGM1 PGRMC1 PHB1 PHF11 PHF2 PHGDH PHKA1 PHKA2 PHKB PHKG2 PHLDA2 PHYH PIAS2 PIAS3 PIDD1 PIGA PIGQ PIK3C2B PIK3CA PIK3IP1 PIK3R4 PIKFYVE PIM1 PIP4K2B PIP5K1C PITPNM1 PITRM1 PKD1 PLA2G4A PLA2G6 PLA2R1 PLAG1 PLEKHA4 PLEKHA5 PLEKHM1 PLEKHO1 PLEKHO2 PLK1 PLOD3 PLP2 PLPBP PLPP1 PLTP PLVAP PLXNB3 PMF1 PMPCA PMS1 PNKP PNN PNO1 PNP PNRC1 POF1B POLA1 POLR1C POLR1E POLR2D POLR2G POLR2I POLR2K POLR2L POLR3D POLR3K PON3 POP4 POP7 POPDC2 POU2F1 PPA1 PPA2 PPARA PPCDC PPIA PPIE PPIF PPIH PPP1R12A PPP1R37 PPP1R8 PPP2R2A PPP2R3B PPP2R5A PPP2R5E PPP3CA PPP4R1 PPP6R1 PPP6R2 PRAF2 PRC1 PRDM10 PRDX4 PRDX6 PRELP PRKACA PRKAG1 PRKCZ PRKDC PRMT2 PRODH PRPF18 PRPF3 PRPF4 PRPF40A PRPS2 PRSS16 PRUNE2 PSG2 PSIP1 PSMA3 PSMA7 PSMB10 PSMB2 PSMB3 PSMC1 PSMC3IP PSMC4 PSMD12 PSMD13 PSMD4 PSMD9 PSME1 PSME2 PSME3 PSMF1 PSMG1 PSRC1 PTBP1 PTDSS1 PTGES3 PTGIR PTGIS PTK2 PTK7 PTOV1 PTP4A1 PTP4A2 PTPN1 PTPN11 PTPN12 PTPN21 PTPRD PTPRF PTPRK PTPRU PTS PTTG1 PUF60 PUS7 PWP1 PXDC1 PXDN PYCARD PYCR1 PYGO1 QDPR QTRT2 R3HCC1 RAB11B RAB11FIP2 RAB15 RAB21 RAB26 RAB27B RAB4A RAB5IF RAB6A RAB8A RABIF RACGAP1 RAD51 RAD51D RADX RAE1 RALA RALB RAN RANBP10 RANBP3 RARG RARRES2 RASA1 RASAL1 RASGRP3 RASIP1 RASL10A RBM14 RBM15B RBM23 RBM25 RBM28 RBM34 RBM5 RBM8A RBMX RCAN1 RCAN3 RCN2 RDH11 RENBP RER1 RERE REV3L RFC2 RFC4 RFNG RFTN1 RFX3 RFXAP RGCC RGN RGS11 RGS3 RHBDF1 RHBDL1 RHEB RHOA RHOBTB1 RHOBTB2 RHOT2 RIDA RIMS1 RIPK4 RIPOR1 RIT1 RMI1 RNASEH2A RND3 RNF10 RNF115 RNF126 RNF138 RNF187 RNF19A RNF2 RNF38 RNGTT RNMT RNPS1 ROBO4 ROR2 RPA1 RPA2 RPGRIP1L RPH3AL RPIA RPL27A RPL36 RPL36AL RPL4 RPL6 RPN1 RPP30 RPRD1A RPS13 RPS15A RPS17 RPS27A RPS29 RPS4Y1 RPS6 RPS6KA1 RPS6KA6 RPS7 RPS8 RPSA RPUSD2 RRAGA RRBP1 RRM1 RRM2 RRP15 RRP1B RSRC1 RTN2 RTRAF RUSC1 RUVBL1 RWDD1 RXRG RXYLT1 RYK S100A13 S100A8 SAC3D1 SACK1E SACM1L SAFB2 SAMD4A SAMD9 SAYSD1 SBNO2 SCAMP4 SCAND1 SCARB1 SCD SCG2 SCGB1D2 SCN1B SCN3B SCN4A SCNN1A SCP2 SCRN1 SDC1 SDHA SDHB SEC13 SEC22A SEC24D SEC61A1 SEC61G SECISBP2L SEL1L SELENOT SELENOW SEMA3C SERBP1 SERGEF SERINC1 SERTAD3 SESN1 SET SEZ6L2 SF3A3 SF3B4 SFPQ SFRP5 SGCB SGK1 SGPL1 SH2D3A SH3BGRL SH3GL2 SHB SHCBP1 SHLD2 SHMT2 SIAH1 SIGLEC8 SINHCAF SIRT2 SIRT4 SIRT5 SIRT7 SKA1 SKIC2 SKIC8 SKP2 SLC11A2 SLC12A4 SLC12A5 SLC12A6 SLC14A2 SLC15A3 SLC1A1 SLC1A6 SLC25A12 SLC25A13 SLC25A15 SLC25A28 SLC25A3 SLC25A36 SLC25A37 SLC25A38 SLC25A46 SLC25A6 SLC27A2 SLC27A6 SLC29A2 SLC2A11 SLC2A6 SLC35A1 SLC35B1 SLC35F2 SLC35G2 SLC38A1 SLC38A10 SLC38A12 SLC39A4 SLC6A13 SLC6A2 SLC6A9 SLC7A1 SLC7A5 SLC8A2 SLIRP SLITRK2 SMAD9 SMARCC1 SMARCD2 SMC1A SMC4 SMPD1 SMPDL3B SMS SNAI2 SNAPC2 SNAPC4 SNCB SNF8 SNPH SNRNP200 SNRPA SNRPC SNRPD1 SNRPF SNUPN SNX11 SNX17 SNX27 SNX6 SNX7 SOCS7 SORCS3 SORT1 SOX17 SOX3 SOX4 SP110 SP3 SPAG5 SPATA7 SPC25 SPCS1 SPCS3 SPDL1 SPEG SPG21 SPHK1 SPINT1 SPINT2 SPOCK3 SPR SPRED2 SPRR1A SPRYD7 SPTB SPTBN1 SQSTM1 SRCAP SREBF1 SREK1 SRP9 SRPRB SRR SRSF3 SSBP1 SSNA1 SSPN SSR2 ST13 ST6GALNAC4 ST7 STAM2 STAMBP STARD5 STAT2 STK17A STK24 STK25 STK38L STK4 STMN1 STOM STOML2 STON1 STS STT3A STUB1 STX4 STX7 STXBP1 STXBP2 SUCLG2 SUMO1 SUPT16H SUPT6H SUPV3L1 SUV39H1 SUZ12 SWAP70 SYBU SYF2 SYK SYMPK SYNE1 SYNGR2 SYPL1 SYT11 SYT5 TACC3 TAF1C TAF4B TANC2 TAOK3 TAPBP TARDBP TARS1 TASOR TATDN2 TAX1BP3 TBC1D5 TBC1D8B TBCA TBCC TBP TBX1 TBX6 TCEA1 TCEA2 TCEAL2 TCEAL4 TCERG1 TCF25 TCF7L1 TDP1 TECR TEFM TENM3 TENT4A TES TESK1 TEX10 TEX261 TFAP2A TFB2M TFCP2L1 TFDP1 TFF3 TFG TFIP11 TFPI2 TFPT TGFA TGFBI THAP3 THEMIS2 THOC6 THYN1 TIMELESS TIMM17B TIMM50 TIMM9 TIMP1 TIPIN TJAP1 TLCD3A TLE1 TLE2 TLE3 TLE4 TLK1 TLR1 TM4SF5 TM7SF2 TM9SF3 TMBIM1 TMCO1 TMED10 TMED9 TMEM109 TMEM11 TMEM126B TMEM127 TMEM158 TMEM183A TMEM243 TMEM39B TMEM50A TMEM53 TMEM62 TMEM97 TMPO TMUB2 TMX1 TNFRSF10B TNFRSF21 TNIP1 TNK1 TNKS TNMD TNNI3 TNNI3K TNRC6B TOGARAM1 TOLLIP TOM1 TOMM34 TOP2A TOPORS TOR1A TP53BP2 TP73 TPBG TPD52L2 TPI1 TPO TPSAB1 TPX2 TRADD TRAF6 TRAK2 TRAM1 TRANK1 TRAP1 TRAPPC10 TRAPPC3 TRAPPC6A TREM2 TREX2 TRIAP1 TRIB1 TRIB3 TRIM26 TRIM28 TRIM46 TRIT1 TRMT112 TRMT2A TRNAU1AP TRO TROAP TRPC6 TRPS1 TRPV2 TSEN34 TSKU TSNAXIP1 TSPAN14 TSPAN3 TSPAN4 TSPAN6 TSPAN7 TSPAN9 TSPO TSR1 TSR2 TTBK2 TTC13 TTC23 TTLL7 TUBA1A TUBB4B TUBB6 TULP4 TUSC2 TWF2 TWSG1 TXLNA TXNDC9 TXNL4A TXNRD1 TYMS U2AF1 UAP1 UBA2 UBA52 UBE2A UBE2C UBE2D2 UBE2E1 UBE2O UBE2S UBE3C UBL4A UBP1 UBR7 UBXN1 UBXN6 UCHL5 UCK2 UFSP2 UMPS UNC119B UNC13A UNC50 UQCC1 UQCR11 UQCRC1 UQCRFS1 UQCRH USO1 USP1 USP14 USP2 USP21 USP22 USP49 USP5 USP7 UTP11 UTP18 UTP6 UXS1 VAMP1 VAMP5 VAPA VAT1 VDAC1 VDAC3 VEGFA VGLL3 VILL VNN2 VOPP1 VPS4A VPS54 VRK1 VSTM4 VWA8 WASHC4 WASHC5 WBP1L WBP4 WDR1 WDR12 WDR26 WDR76 WDR77 WDR82 WDTC1 WFS1 WHR1 WNT7A WSB2 WWTR1 XBP1 XPA XPO1 XPO6 XPO7 XPOT XRCC6 XYLT1 XYLT2 YBX1 YBX3 YIPF3 YIPF5 YME1L1 YPEL5 YTHDC1 YTHDF1 YTHDF2 YWHAZ ZBED1 ZBED2 ZBED8 ZBTB22 ZBTB7B ZC3H11A ZC3H13 ZC3H7B ZC4H2 ZCCHC14 ZCWPW1 ZDHHC14 ZDHHC24 ZDHHC4 ZDHHC6 ZEB1 ZFC3H1 ZFP36 ZFP36L2 ZFP64 ZFP69B ZFPL1 ZFPM2 ZFYVE26 ZKSCAN8 ZMIZ1 ZMPSTE24 ZNF112 ZNF132 ZNF135 ZNF14 ZNF154 ZNF16 ZNF180 ZNF215 ZNF239 ZNF253 ZNF280D ZNF304 ZNF334 ZNF335 ZNF354A ZNF395 ZNF428 ZNF44 ZNF440 ZNF442 ZNF500 ZNF536 ZNF557 ZNF562 ZNF574 ZNF629 ZNF668 ZNF671 ZNF675 ZNF688 ZNF711 ZNF76 ZNF813 ZNF821 ZSCAN12 ZWINT ZYX ZZEF1

Column: Table1.XLSX-target_module_dn_symbol-Unnamed_20
Caption: Click here for additional data file
Genes (2068): A2M AAK1 AAR2 AASDHPPT ABCC1 ABCC3 ABCE1 ABCF1 ABCF3 ABHD8 ABL1 ABT1 ACACA ACADS ACADVL ACAN ACAT1 ACBD3 ACHE ACKR4 ACLY ACOT7 ACOT8 ACOT9 ACSF2 ACSL1 ACSL6 ACTB ACTG2 ACTMAP ACTN3 ACTN4 ACTR1A ACTR3B ACTR5 ACVRL1 ADAM17 ADAM30 ADAM9 ADAMTS2 ADAMTSL2 ADAP2 ADCY1 ADCY9 ADGRE5 ADGRF5 ADGRG2 ADGRL2 ADGRL4 ADH1A ADI1 ADISSP ADK ADM ADNP ADO ADPRM ADTRP AFAP1 AFG3L2 AGA AGFG1 AGGF1 AGO2 AGPAT4 AGPAT5 AGRN AHCY AHCYL1 AIMP2 AK2 AK4 AKAP11 AKAP3 AKAP7 AKR1C1 AKR7A2 ALAD ALAS1 ALDH18A1 ALDH3A2 ALDH4A1 ALDH9A1 ALG6 ALOXE3 AMD1 AMIGO2 AMPD2 AMT AMZ2 ANAPC2 ANAPC5 ANGPTL2 ANKEF1 ANKH ANKMY1 ANKRA2 ANKRD26 ANP32A ANP32B ANTXR1 ANXA1 ANXA2 ANXA5 ANXA7 AP1G1 AP3D1 AP5Z1 APEH APEX1 APH1A APH1B APIP APMAP APOBEC2 APP APPBP2 APTX AQP7 ARAP3 ARF5 ARF6 ARFIP2 ARG2 ARHGAP19 ARHGAP22 ARHGAP35 ARHGDIA ARHGEF1 ARHGEF26 ARHGEF7 ARID3A ARID3B ARID5A ARL1 ARL2 ARL2BP ARL4C ARMC6 ARMCX2 ARMCX4 ARMCX6 ARNT ARNT2 ARPC3 ARPC4 ARPP19 ARSA ARSD ASAP3 ASB1 ASB9 ASCC3 ASF1B ASH2L ASL ASPM ATF1 ATF4 ATF5 ATF6 ATF6B ATF7IP2 ATG101 ATG2A ATM ATMIN ATOSB ATP11B ATP1A3 ATP1B1 ATP2B3 ATP5F1D ATP5IF1 ATP5MC2 ATP5MF ATP5PB ATP6V0B ATP6V0E1 ATP6V1C1 ATP6V1D ATP7A ATP7B ATXN7 AUH AURKA AURKB AUTS2 AVPR1A AZGP1 B2M B3GALT4 B4GAT1 BACE1 BAG3 BAIAP2 BANF1 BASP1 BBLN BCKDK BCL11A BCL6 BCL7B BDH1 BECN1 BHLHE41 BID BIRC5 BLMH BLTP2 BLVRA BMI1 BMP2K BNC1 BNIP3 BNIP3L BOP1 BRAP BRCA1 BRCA2 BRD1 BRD8 BRF1 BRIX1 BTAF1 BTBD8 BUB1 BYSL BZW1 C11orf24 C11orf58 C14orf93 C19orf53 C1D C1orf159 C1orf50 C1orf54 C2CD5 C2orf42 C2orf72 C5orf15 CA2 CA4 CA8 CACFD1 CACNA1C CACNA2D2 CACNB2 CACNG3 CALCOCO1 CALCOCO2 CALM3 CALML5 CALU CAMK1 CAMK1D CAMK2N1 CAMLG CANT1 CAPN5 CAPZA1 CARD10 CARD9 CARF CARS1 CASC3 CASP2 CASP5 CASP7 CAST CAT CBLN1 CBR1 CBX1 CCDC25 CCDC28A CCDC28B CCDC57 CCDC69 CCDC86 CCDC93 CCIN CCL20 CCN2 CCN4 CCN5 CCNA2 CCNB2 CCND1 CCND2 CCND3 CCNF CCNI CCP110 CCR5 CCT2 CCT3 CCT5 CD151 CD163 CD1E CD247 CD27 CD300C CD37 CD40 CD69 CD81 CDC123 CDC20 CDC25A CDC25B CDC25C CDC42 CDC6 CDCA3 CDCA8 CDH19 CDH2 CDK1 CDK19 CDK20 CDK4 CDK5RAP2 CDK7 CDKL1 CDKN1A CDKN3 CDON CEBPB CELF1 CELSR2 CENPF CEP112 CEP15 CEP152 CEP164 CEP170B CEP192 CEP55 CEP70 CERK CERS4 CERT1 CES2 CHAC1 CHD5 CHD9 CHERP CHIC2 CHL1 CHM CHMP3 CHMP4A CHMP7 CHN1 CHPT1 CIAO3 CIC CIDEC CISD1 CIT CKAP2 CKAP4 CKAP5 CKB CKS2 CLASP2 CLCA4 CLCN3 CLCN5 CLCN6 CLDN11 CLDN7 CLDN8 CLIC4 CLINT1 CLIP3 CLIP4 CLMN CLPTM1 CLSTN1 CLTA CLTB CLTC CLUH CMA1 CMC2 CMKLR1 CMTM6 CNDP2 CNIH1 CNIH4 CNKSR1 CNNM3 CNOT2 CNOT7 CNOT8 CNOT9 CNP CNTN2 COA1 COASY COG2 COG4 COG7 COL4A6 COL5A3 COLEC11 COMMD3 COMMD4 COMMD9 COPS7A COPZ2 COQ2 CORO2B COTL1 COX15 COX5B COX6B1 COX7A2 COX7C COX8A CP CPE CPED1 CPLANE1 CPNE3 CPSF4 CPTP CRABP2 CREBL2 CRK CRTAP CRY2 CRYBG2 CRYZ CS CSE1L CSF2RB CSK CSNK1A1 CSNK1D CSNK2A2 CSPG4 CSRP1 CST3 CSTF2 CTLA4 CTNND1 CTNS CTRL CTSL CUEDC2 CUL3 CUL9 CUTA CWH43 CXCL10 CXCL9 CYB561D2 CYB5R3 CYC1 CYCS CYP2C18 CYP2D6 CYP3A5 CYP4F12 CYP7B1 CYREN CYTH1 CYTH2 DAG1 DAGLA DALRD3 DBT DCAF10 DCBLD2 DCK DCP2 DCTD DCTN1 DDB2 DDIT4 DDR2 DDX46 DECR1 DEGS1 DELE1 DENND1A DENND1B DEPP1 DERA DFFA DGAT1 DHCR7 DHX16 DHX35 DIPK1A DIPK2B DKC1 DLD DLG1 DLGAP5 DMAC2 DMXL2 DNAJA3 DNAJB14 DNAJC11 DNAJC4 DNAJC9 DNM1 DNM1L DNMT3A DOCK1 DOCK9 DOHH DPH2 DPM1 DPY19L4 DPYSL2 DPYSL3 DRAP1 DRC3 DRICH1 DROSHA DSCAM DSCC1 DSG3 DTL DTX4 DUOX1 DUS2 DUSP11 DUSP14 DUSP26 DUSP3 DUSP6 DYNC1H1 DYNC1LI2 DYNC2I1 DYNLRB1 DZANK1 E4F1 EAPP EBNA1BP2 EBP ECD ECHDC2 ECHS1 ECT2 EDC3 EDEM1 EDN1 EEF1A2 EEF1AKMT3 EFCAB11 EFCAB14 EFNA1 EFNB3 EHMT1 EIF1AX EIF2B5 EIF2S2 EIF3B EIF4EBP1 EIF4G1 EIF5 ELAVL1 ELMO2 ELMO3 ELOB ELOVL6 ELP1 ELP5 EMC7 EMILIN1 EN1 ENAH ENDOG ENO1 ENO3 ENOPH1 ENOX1 ENOX2 ENPP2 ENTPD4 ENTREP3 EPB41L5 EPHX1 EPM2A ERAL1 ERBB2 ERBB4 ERCC2 ERG ERO1A ESPL1 ESYT1 ETFB ETNK2 EVI2A EXO1 EXOC7 EXOSC4 EXOSC9 EXT1 EZH1 F13A1 F2R F3 FABP5 FAM114A2 FAM120A FAM13B FAM162A FAM168B FAM216A FAM3A FAM53C FANCA FASN FAT2 FAXDC2 FBL FBLN5 FBXL4 FBXO21 FBXO41 FBXO7 FCER1G FCGR2B FCGR2C FDFT1 FDPS FDXR FEN1 FERRY3 FEZ1 FEZF2 FGFR2 FGL2 FH FHL2 FHOD3 FIBP FILIP1L FIS1 FKBP14 FKBP3 FKBP4 FKBP9 FKRP FKTN FLOT1 FLOT2 FLT1 FOXC2 FOXF2 FOXN3 FOXO3 FOXRED2 FPGT FRAT1 FRMPD1 FSCN1 FSTL1 FTL FUT1 FXR2 FXYD3 FZD1 FZD2 FZD5 FZD6 FZD9 G3BP1 GAA GABBR1 GABPB1 GABRE GABRP GAD2 GADD45A GAGE1 GAL GAL3ST1 GALNT7 GAMT GAR1 GBX2 GCC1 GCH1 GCK GCNT3 GDAP1 GDAP1L1 GDE1 GDF15 GDI2 GDPD2 GEMIN2 GEMIN4 GET1 GFER GFPT1 GFRA2 GGCT GGCX GGNBP2 GGT5 GINS1 GINS2 GJA1 GJA5 GJB1 GLB1 GLO1 GLOD4 GMPPA GMPR2 GNA11 GNAI2 GNAL GNAS GNG10 GNG12 GNG5 GNG7 GNL3 GNPDA1 GOLGA3 GOLGA4 GOLGA7 GOLT1B GPALPP1 GPATCH2L GPC1 GPHN GPI GPN1 GPR157 GPR162 GPR4 GPX7 GRAMD1C GRB2 GRB7 GRIN1 GRK5 GRM5 GRN GRPEL1 GSDMB GSE1 GSR GSS GSTA4 GSTZ1 GTF2A2 GTF2H5 GTF3C2 GTPBP2 GTPBP8 H2AX H2BC21 H6PD HACD3 HADH HADHA HADHB HAT1 HAUS3 HAX1 HCN2 HDAC1 HDAC2 HDDC2 HDGF HDGFL3 HEATR3 HERC4 HERPUD1 HEY2 HIGD1A HIVEP2 HJURP HK3 HLA-B HLA-F HMG20B HMGB1 HMGCR HMGCS1 HMMR HMOX1 HNRNPA1 HNRNPC HNRNPDL HNRNPF HOPX HOXB3 HOXB5 HOXC11 HPCAL1 HPS1 HPS5 HRAS HRH3 HS3ST2 HSD17B10 HSD17B11 HSF2 HSP90AA1 HSPA14 HSPA4 HSPA6 HSPA8 HSPB1 HSPB3 HSPB6 HSPB8 HSPBP1 HSPD1 HTATIP2 HYAL4 IARS2 ICAM3 ICAM5 ICMT IDH1 IDI1 IDUA IER2 IER3 IFI16 IFNAR1 IFRD2 IFT20 IFT25 IGF2R IGFBP4 IGFBP6 IK IKBKB IL10RA IL12RB2 IL15 IL36R ILF2 ILK IMP3 IMPACT IMPDH2 INF2 ING1 INSIG1 INSR INTS3 IPCEF1 IPO13 IQGAP1 IQSEC3 IRF2 IRF2BP1 IRF6 IRX4 ISCU ISLR IST1 ISYNA1 ITFG1 ITGB1BP1 ITGB5 ITGB7 ITIH2 ITPK1 ITPKC ITPR1 ITPR3 IZUMO4 JADE2 JAK3 JMJD4 JMJD6 JOSD1 JPH2 JPT1 JTB JUN KANK3 KARS1 KAT2B KATNBL1 KCNA1 KCNAB3 KCNC4 KCNH6 KCNJ10 KCNJ9 KCNQ2 KCTD9 KDELR1 KDELR2 KDM5A KDM6B KDM8 KEAP1 KHDRBS2 KIDINS220 KIF11 KIF14 KIF18A KIF20A KIF20B KIF21B KIF2C KIF3C KIF5B KL KLF13 KLF3 KLF4 KLF8 KLHDC2 KLHDC3 KLHL22 KLHL3 KLK11 KLK12 KLRB1 KPNA1 KPNA5 KPNB1 KRT10 KRT18 KRT23 KRT32 KRT7 KTN1 KXD1 L3MBTL1 LAGE3 LAMB1 LAMC3 LANCL1 LARP4 LARP7 LASP1 LAT2 LATS1 LAX1 LBR LDB1 LDB2 LDB3 LDHA LFNG LGALS1 LGALS4 LGMN LHPP LIG1 LILRA3 LIMD2 LIN7C LIPA LMAN2 LMBR1L LMCD1 LMNB2 LONRF3 LOX LPAR6 LPGAT1 LPP LPXN LRCH4 LRP10 LRP4 LRP6 LRPAP1 LRRC42 LRRC59 LSM3 LSM4 LSM5 LSS LYPLA1 MACF1 MAD2L1BP MADD MAGEH1 MAGEL2 MAGI2 MAK16 MAML1 MAMLD1 MAN2A2 MAN2B1 MAN2C1 MAP1A MAP2K2 MAP3K13 MAP3K4 MAP4K2 MAP4K4 MAPK10 MAPK8IP1 MAPK9 MAPRE2 MARCKSL1 MAT2A MBNL1 MBTD1 MC4R MCCC1 MCF2 MCM3 MCM6 MCM7 MCOLN3 MCPH1 MCUB MCUR1 ME1 ME2 ME3 MED21 MED22 MED24 MED4 MED9 MEF2A MEF2D MELK MEST METRN METTL13 METTL3 METTL5 METTL9 MFF MFN1 MFSD6 MGAT3 MGST2 MICA MIER2 MIF MILR1 MIPEP MIS18A MKNK1 MKRN1 MKRN2 MLEC MLST8 MMP28 MOCS1 MOCS2 MOCS3 MOSPD1 MOSPD3 MPC2 MPG MPZL1 MROH7 MRPL12 MRPL16 MRPL19 MRPL23 MRPL33 MRPL34 MRPL35 MRPL39 MRPL40 MRPL42 MRPL58 MRPL9 MRPS12 MRPS16 MRPS28 MRPS33 MRPS34 MRPS35 MRS2 MRTO4 MSH2 MSH3 MSMO1 MSN MSRA MSRB2 MST1 MST1R MSX1 MTA1 MTCH1 MTFR1 MTG1 MTHFD1 MTHFD2 MTHFD2L MTHFSD MTM1 MTMR14 MTMR2 MTOR MVD MYC MYCBP MYCBP2 MYH9 MYL12A MYLK3 MYO1F MYOC N4BP2L1 N4BP3 NAB1 NAGA NAIP NALF2 NANS NAP1L4 NAPA NAPG NBN NCAM2 NCAPG NCAPG2 NCBP2 NCDN NCK1 NCKAP1L NCOA3 NCOA4 NCOR2 NCS1 NCSTN NDC1 NDC80 NDOR1 NDUFA1 NDUFA9 NDUFAF3 NDUFB1 NDUFB7 NDUFS4 NEK4 NEK7 NENF NEO1 NET1 NEUROD2 NFASC NFE2L2 NFKBIA NFKBIB NFRKB NHLH2 NIPBL NIPSNAP1 NISCH NIT1 NLRP2 NMD3 NMT1 NMT2 NNT NOCT NOD1 NOD2 NOL11 NOL12 NOLC1 NOP56 NOSIP NOTCH4 NPC1 NPC2 NPEPL1 NPM3 NPTX2 NR2F6 NRAS NRDC NRF1 NRIP1 NRL NRSN2 NSD2 NSL1 NT5DC2 NUCB2 NUDCD3 NUDT1 NUMB NUP133 NUP50 NUP62 NUP85 NUP93 NUSAP1 NVL NXF3 NXN NXT1 OGDH OLA1 ORC3 ORC5 ORMDL2 OSBP2 OSBPL10 OSBPL11 OXA1L OXR1 P2RX1 P2RX7 P2RY2 P3H2 P3H4 P4HA1 P4HA2 PA2G4 PACS1 PACS2 PAFAH1B3 PAFAH2 PAK1IP1 PAK4 PALS1 PAOX PAPSS2 PARG PARM1 PARP1 PARP2 PARPBP PAXIP1 PBX1 PBX3 PBXIP1 PCBD1 PCCB PCDH1 PCDH12 PCDHA9 PCGF1 PCK1 PCLAF PCM1 PCMT1 PCNA PCNX1 PCOLCE PDE4B PDE7B PDGFRL PDHA1 PDLIM3 PDLIM4 PDS5A PDS5B PDZRN4 PER1 PEX10 PEX14 PEX19 PFKFB2 PFKFB4 PFKL PFKP PFN1 PGAM1 PGAP1 PGAP4 PGAP6 PGBD5 PGD PGM1 PGRMC1 PHB1 PHF2 PHF21A PHGDH PHKG2 PHTF2 PI4K2A PI4KA PIAS1 PIAS4 PIGT PIGV PIK3C3 PIK3CA PIK3IP1 PIK3R4 PIK3R5 PIN1 PIP4K2B PITPNM1 PJA2 PKMYT1 PKP4 PLA2G4A PLA2G4C PLA2R1 PLAG1 PLCB1 PLCH1 PLCXD1 PLD2 PLEKHA5 PLEKHF1 PLEKHG3 PLEKHG6 PLEKHM1 PLEKHO1 PLIN1 PLK1 PLK2 PLK4 PLOD1 PLOD3 PLP1 PLPP2 PLXNA1 PLXNB2 PLXNC1 PMF1 PMM1 PMM2 PMPCA PNISR PNP POLD2 POLDIP2 POLDIP3 POLE POLR2D POLR2I POLR2L POLR3C POP1 POP4 POPDC2 POU2F1 PPA1 PPAT PPFIA4 PPFIBP1 PPIA PPIE PPIP5K2 PPL PPM1A PPM1F PPOX PPP1CA PPP1CC PPP1R12B PPP1R13L PPP1R16B PPP1R37 PPP1R9A PPP2R1B PPP2R2A PPP2R3A PPP2R5A PPP2R5B PPP2R5E PPP6R2 PRC1 PRCC PRDM1 PRICKLE3 PRKAA1 PRKAB2 PRKACA PRKAG2 PRKCD PRKCG PRKCI PRKD1 PRKRA PRMT1 PRMT5 PRODH PRORP PROZ PRPF4 PRR13 PRR36 PRRG4 PRSS16 PRSS23 PRSS3 PRUNE2 PSIP1 PSMA3 PSMA7 PSMB1 PSMB3 PSMB8 PSMD12 PSMD13 PSMD4 PSMD8 PSMD9 PSME1 PSME2 PSME4 PSMG1 PSMG2 PSRC1 PTBP1 PTBP3 PTGDS PTH1R PTP4A3 PTPN12 PTPN14 PTPN18 PTPRB PTPRF PTPRN PTRH2 PTTG1 PUF60 PUM1 PUM3 PUS7 PVR PWP1 PXMP2 PXMP4 PXN PYGL QRSL1 R3HCC1L RAB11A RAB11FIP2 RAB1B RAB36 RABGAP1 RAC1 RACGAP1 RAD1 RAD51 RAD51AP1 RAD51B RAD54B RAD9A RAE1 RALYL RANBP10 RANBP9 RAP1GDS1 RAP2B RAPGEF5 RASA1 RB1 RBBP7 RBCK1 RBKS RBM10 RBM14 RBM23 RBM34 RBM48 RBM6 RBPMS RCAN2 RCN1 RCN2 RCN3 RDH14 RDX RECQL4 REEP2 RETREG3 RFC2 RFC3 RFC4 RFK RFNG RFTN1 RFXANK RGCC RGS9 RHEB RHOA RHOBTB3 RHOD RIC8A RMDN1 RMDN3 RMI1 RNASEH2A RND2 RND3 RNF10 RNF11 RNF123 RNF14 RNF25 RNF44 RNF5 RNH1 RNMT RO60 ROBO1 ROCK2 RORA RPA1 RPA2 RPA3 RPAP3 RPE RPGR RPIA RPL10 RPL12 RPL13A RPL15 RPL22 RPL24 RPL26L1 RPL27 RPL30 RPL31 RPL36 RPL38 RPL41 RPL6 RPL7A RPLP1 RPN1 RPS12 RPS13 RPS14 RPS16 RPS2 RPS4Y1 RPS6 RPS6KA1 RPSA RRAGA RRAGB RRP1B RSRP1 RTN2 RTN3 RUFY1 RUSC2 RUVBL1 RUVBL2 RWDD2B RXYLT1 S100A11 S100A13 S100A6 S100A8 S1PR4 SACM1L SAMD9 SAP18 SAYSD1 SCAF8 SCAMP3 SCAND1 SCARB1 SCARF1 SCD SCGB1D2 SCML1 SCN4A SCNM1 SCNN1D SCRN1 SDC1 SDC2 SDF4 SDHB SEC11A SEC13 SEC14L2 SEC23A SEC31B SECISBP2L SEL1L SELENOT SELPLG SEMA4A SEMA6B SENP6 SERPINB1 SERPINI1 SESN1 SETBP1 SETDB1 SF3B1 SGCA SGK1 SGPL1 SH2B2 SH3GLB1 SH3PXD2A SH3TC2 SHC1 SHMT1 SHOC2 SHQ1 SIDT2 SIRT2 SIRT7 SKIC2 SKIC8 SKP1 SLAMF7 SLC12A4 SLC12A6 SLC14A2 SLC15A3 SLC16A2 SLC19A1 SLC1A2 SLC1A6 SLC22A5 SLC25A13 SLC25A24 SLC25A38 SLC25A4 SLC25A6 SLC26A6 SLC28A3 SLC2A3 SLC2A4RG SLC2A6 SLC2A8 SLC30A9 SLC31A2 SLC35B1 SLC35E2B SLC37A4 SLC38A1 SLC38A10 SLC38A12 SLC3A2 SLC50A1 SLC66A2 SLC67A1 SLC6A8 SLC7A1 SLC7A5 SLC8A1 SLC8B1 SLC9A1 SLC9A5 SLIRP SMAD4 SMARCC1 SMARCD2 SMC3 SMC4 SMG5 SMG7 SMNDC1 SMOX SMS SNAI2 SNAPC1 SNRNP25 SNRNP40 SNRPA SNRPA1 SNRPD1 SNRPD3 SNRPF SNW1 SNX10 SNX11 SNX6 SOAT1 SOCS2 SORBS2 SORCS3 SOS1 SOS2 SOX18 SOX4 SOX5 SPACA9 SPAG7 SPATA2L SPATA7 SPCS1 SPCS3 SPDL1 SPG21 SPINT1 SPN SPON2 SPR SPRED2 SPRR1B SQOR SQSTM1 SRF SRM SRP72 SRPRB SRRM1 SRRT SRSF3 SRSF5 SRSF6 SSBP1 SSR4 ST13 ST7 STAMBP STAT5B STIM1 STIP1 STK17A STK3 STMN1 STRAP STUB1 STX12 STYXL1 SUCO SUGP1 SUMO3 SUPT16H SUPT5H SUPT7L SUPV3L1 SURF1 SUV39H1 SUZ12 SV2A SYNCRIP SYPL1 SYT5 SZRD1 TACC3 TADA3 TAF13 TAF9B TANK TATDN2 TAX1BP3 TBC1D22A TBC1D5 TBC1D8B TBCB TBL1X TBL1XR1 TBP TCEA2 TCERG1 TCF12 TCF7L1 TCP11L1 TCTA TDG TDP1 TEAD3 TECPR2 TECR TEDC2 TEK TELO2 TENM3 TENT4A TERF2IP TES TET3 TEX10 TEX14 TFAP2A TFAP2C TFDP1 TFE3 TFEC TFIP11 TFPI2 TGM3 THADA THAP11 THBS4 THEM6 THOP1 THYN1 TIAL1 TIMELESS TIMM13 TIMM23 TIMM50 TIMM9 TIPIN TJP1 TK1 TKT TLCD3A TLE1 TLK2 TLR7 TMCC2 TMCO1 TMED10 TMED3 TMEM100 TMEM109 TMEM11 TMEM140 TMEM147 TMEM151B TMEM184B TMEM185B TMEM208 TMEM222 TMEM248 TMEM254 TMEM259 TMEM40 TMEM50A TMEM59L TMEM80 TMEM94 TMEM97 TMOD3 TNFSF15 TNIP1 TNN TNPO1 TNS3 TOMM20 TOMM34 TOP2A TOP6BL TP53BP1 TP53BP2 TPI1 TPM1 TPR TPRKB TPX2 TRAK2 TRAM2 TRAPPC3 TRAPPC6A TRIB1 TRIM24 TRIM26 TRIM28 TRIM3 TRIM31 TRIM36 TRIM37 TRIM46 TRIM62 TRIO TRIP11 TRIP12 TRIP13 TRIP4 TRMT11 TRMU TROAP TRPC6 TRPM1 TRPV4 TSC22D2 TSKU TSNAXIP1 TSPAN12 TSPAN14 TSPAN15 TSPAN4 TSPAN6 TSPAN9 TSPOAP1 TSR1 TTC19 TTC4 TTI1 TTK TTLL1 TTLL7 TUBA1A TUBB TUBB3 TUBB4A TUBB6 TUBG1 TUFM TUT7 TWF2 TXK TXLNA TXN2 TXNDC9 TXNL4A TXNRD1 TYK2 TYMS U2SURP UBA2 UBAP1 UBAP2 UBAP2L UBE2A UBE2C UBE2G1 UBE2K UBE2L6 UBE2Q1 UBE2S UBE2W UBE2Z UBE3B UBE3C UBFD1 UBL4A UBOX5 UBP1 UBR7 UEVLD UFD1 UGDH UGGT1 UMPS UNC119 UNC13A UNG UNKL UQCR10 UQCRB UQCRC1 UQCRC2 UQCRH UQCRQ URI1 UROS USP12 USP13 USP2 USP22 USP39 USP4 USP5 USP7 UTP14A UTP3 VAMP1 VAT1 VAV2 VCPIP1 VDAC1 VDAC2 VEZF1 VGLL4 VNN2 VOPP1 VPS11 VPS37B VPS37C VPS4A VPS51 VPS72 VPS9D1 VRK1 VSNL1 VTI1B WASF1 WASHC3 WASHC4 WASHC5 WDHD1 WDR12 WDR26 WDR44 WDR45B WDR46 WDR6 WDR70 WDR76 WFS1 WIPF2 WIZ WNT5B XCL1 XDH XPO1 XPO4 XPO6 XPO7 XPOT XRCC1 YARS1 YBX3 YKT6 YME1L1 YPEL1 YTHDF2 YTHDF3 YWHAE YWHAQ YY1AP1 ZBED5 ZBTB17 ZC3H11A ZC3H12A ZC3H15 ZC3H4 ZDHHC18 ZDHHC6 ZEB2 ZER1 ZFAND6 ZFHX2 ZFP2 ZFP36 ZFP36L2 ZFP37 ZMAT4 ZNF10 ZNF132 ZNF133 ZNF136 ZNF154 ZNF189 ZNF219 ZNF22 ZNF222 ZNF254 ZNF280D ZNF282 ZNF304 ZNF318 ZNF32 ZNF331 ZNF354A ZNF395 ZNF423 ZNF426 ZNF440 ZNF446 ZNF451 ZNF506 ZNF593 ZNF667 ZNF672 ZNF75D ZNF839 ZNHIT3 ZSCAN9 ZW10 ZWILCH ZWINT ZXDC ZYX
